Paper: PMC8455941
Gene lists read by software from the paper's tables and supplementary files (Rummagene). Names were converted to human gene symbols, whatever the organism studied; row order is not kept.

Column: Table_1.DOCX-0-Gene
Caption: and survival indicated that the p value of 396 genes was less than 0.05 (**Supplementary Table 1**)  Click here for additional data file
Genes (394): A1BG ABAT ACACB ACADS ACADSB ACAT1 ACLY ACOT12 ACOX2 ACSL1 ACSM2A ADAM15 ADAMTSL2 ADH1A ADH1B ADH1C ADH4 ADH6 ADK ADM AFM AGR2 AGRN AGXT AKR1B10 AKR1D1 AKR7A3 ALAS1 ALB ALDH2 ALDH4A1 ALDH6A1 ALDH8A1 ALDOA ALDOB ALPL AMDHD1 ANG ANO1 ANXA10 ANXA2 AOX1 AP1M2 AP5Z1 APCS APOA1 APOA5 APOC3 APOF APOL6 AR ASPDH ASS1 ATF3 ATP6V1C1 AURKA AZGP1 BAIAP2L2 BBOX1 BHMT BIRC5 BOP1 BSG C11orf96 C12orf75 C1R C1RL C1S C6 C7 C8A C8B C8orf33 CA9 CACYBP CAPG CAT CBR4 CCDC137 CCL20 CCNB1 CCT3 CD14 CD24 CD302 CD5L CDC20 CDC25B CDC37L1 CDK16 CDKN2C CENPW CES3 CFHR3 CFI CGREF1 CISH CKAP4 CKLF CKS1B CKS2 CLDN15 CLDN4 CLIC1 CMBL COX7A1 CPN2 CPS1 CSRNP1 CTAG2 CXCL1 CYP2A6 CYP2C8 CYP2C9 CYP3A4 CYP4A11 CYP4A22 CYP4F2 CYP4V2 CYP7A1 CYP8B1 DBN1 DEPDC7 DMGDH DNAJC25 DNASE1L3 DPYS DSN1 DTYMK DUSP10 DUSP12 E2F1 ECHS1 EFNA4 EHHADH EHMT2 ENTREP3 EPHX2 EPS8L3 ERRFI1 ETFDH ETS2 ETV4 F11 F9 FABP4 FAM50A FAXDC2 FBP1 FCN3 FEN1 FETUB FGA FGB FGG FMO3 FOSB FOXO1 FTCD G6PD GABARAPL1 GADD45B GADD45G GBP7 GC GCDH GHR GIT1 GLA GLMP GLYAT GLYATL1 GNE GNMT GPD1 GRHPR GSTZ1 GTPBP2 GYS2 H2AX H2AZ1 HAAO HAO1 HGFAC HMGA1 HMGB2 HMGCL HMGCS2 HMOX1 HOGA1 HPX HRG HS3ST3B1 HSD17B13 HSD17B6 HSPB8 IDNK IER2 IGFALS IL1RN ILF2 INHBC IRAK1 ITIH1 IVD JCHAIN JPT1 KDELR3 KDM8 KLKB1 KPNA2 LAGE3 LAPTM4B LCAT LDHD LDLR LEAP2 LECT2 LMNB1 LMNB2 LPCAT1 MAGEA3 MASP1 MAT1A MCM2 MCM3 MCM4 MCM5 MCM6 MCM7 ME1 MMP14 MMP7 MMUT MOGAT2 MSC MSRA MT-ATP6 MT-ATP8 MT-CYB MT-ND3 MT-ND4 MT-ND4L MT-ND5 MT-ND6 MTHFD1 MYBL2 MYH4 MYO1B NAT9 NDRG1 NDRG2 NDRG3 NHSL3 NQO1 NR1I2 NT5DC2 NUSAP1 OGDHL OTC PABPC1 PAFAH1B3 PAGE1 PANK1 PBLD PCK1 PCK2 PCNA PDK4 PEX11G PGGHG PGLYRP2 PGM1 PIGU PKM PLG PLP2 PLVAP PON1 PON3 PPP1R1A PPP1R3B PROZ PRPF3 PSPH PTTG1 PYCR1 PYGO2 QDPR RAMP1 RAP2A RBP7 RCAN1 RCL1 RDH16 RFC4 RGN RHOB RIDA RIPK4 RNASE4 RNASEH2A ROBO1 RRM2 S100A10 S100A11 S100P SAA4 SAC3D1 SAMD1 SARDH SCAMP3 SCP2 SERPINA10 SERPINA4 SERPINF2 SERPING1 SF3B4 SFN SGK1 SHMT1 SLC10A1 SLC16A11 SLC16A2 SLC1A5 SLC22A1 SLC22A10 SLC27A2 SLC27A5 SLC2A2 SLC38A4 SLC41A2 SLC46A3 SLC52A2 SLC75A1 SLC7A2 SLCO1B1 SMG5 SMIM14 SNRPB SORD SOX4 SPAG5 SPARCL1 SPP1 SPP2 SPRYD4 SQSTM1 SRD5A2 STEAP3 STIP1 STMN1 SULT2A1 TAT TCF19 TCF3 TEAD2 TK1 TKFC TKT TLCD1 TM6SF2 TMEM106C TMEM184B TMEM220 TMEM45A TMEM54 TMEM82 TOMM40L TOP2A TP53I3 TPX2 TRNP1 TSEN54 TTC36 TTR TTYH3 TUBA1B TUBG1 TXNRD1 TYMS UBAP2L UBE2C UBE2S UBE2T UCHL1 UGP2 UGT2B10 UROC1 VNN2 VPS72 XDH ZCCHC24 ZWINT

Column: fmed-08-681388.nxml--Unnamed_0
Caption: of the two networks, and also had significant expression changes in the HCC samples (**Table 3**)  Expression difference of core genes and degree valueCDC20TOP2ARRM2UBE2CAOX1
Genes (5): AOX1 CDC20 RRM2 TOP2A UBE2C
